Paper: PMC11176649 (part 2 of 2)
Gene lists read by software from the paper's tables and supplementary files (Rummagene). Names were converted to human gene symbols, whatever the organism studied; row order is not kept.

Column: mmc3.xlsx-Sheet1-Unnamed_2
Genes (449): A4GALT, AANAT, ABLIM2, ACTBL2, ACTC1, ACTRT3, ADAD2, ADAMTS7, ADAMTSL5, ADGRD2, ADRA2C, AGAP1, AGRP, ALPL, AMY2A, ANGPTL2, ANKK1, ANKRD53, ANKRD65, ANP32D, APOL4, AQP2, ARHGEF15, ARHGEF18, ARL6IP4, ASB16, ATP10B, ATP1A4, ATP2B3, AVP, BBS5, BGN, BMP8B, BOLA2-SMG1P6, C1QL1, C1QL2, C1orf226, C20orf144, C20orf173, C2CD4A, CACNA1A, CACNA1B, CACNG7, CALML4, CAMK2N2, CAPNS2, CASKIN1, CASP5, CC2D2B, CCDC149, CCDC8, CCDC85B, CCIN, CCNB3, CCR3, CCR7, CD300C, CD300LG, CD68, CDC42EP1, CDC42EP2, CDC42EP5, CDH22, CDHR2, CDK3, CEBPB, CELA1, CELF5, CEND1, CERKL, CFAP65, CHAC1, CHGA, CHRNA2, CHRND, CHRNE, CHST13, CIB3, CKLF, CLDN14, CLDN18, CNMD, CNTNAP2, COL4A1, COX6A2, CPA5, CRCT1, CRLF1, CRYBA2, CSAG1, CTRB2, CTSL, CYP1A1, CYP1A2, CYP2B6, CYP4F2, DBNDD2, DCAF4L2, DEFB126, DHH, DIRAS1, DLGAP3, DNAH11, DNAH3, DNAH9, DNAJB8, DRD3, DRD4, DYNLT2, EGFL8, ELFN1, EN2, ENHO, EPB41L4A, EPHX3, EPOP, ERVW-1, ESRP2, EXOC3L2, F7, FAM151A, FAM167B, FAM241B, FAM47C, FBXO17, FBXO24, FCGBP, FFAR1, FGF3, FIBCD1, FOXA3, FOXB1, FOXC2, FOXD3, FOXD4, FOXQ1, FOXS1, FSCN2, FTHL17, FTMT, FUT6, FZD9, GABRE, GAL3ST3, GALNT9, GALR3, GBP6, GCGR, GCM2, GDF15, GFRA4, GGT6, GGTLC1, GH1, GJC2, GJD3, GLIS2, GNAZ, GNG13, GNRH2, GP9, GPD1, GPR150, GPR153, GPR156, GPR17, GPR32, GPT, GPX3, GRIN2D, GRM4, GSG1, GYPA, GZMH, H2AC17, H2AC21, H2BC13, H2BC14, H2BC17, H2BC26, H3C13, H3C6, HAS2, HAS3, HBM, HCAR2, HCN2, HCN4, HCRT, HCRTR1, HDAC10, HLA-DOB, HNF1A, HR, HSPA12B, ID1, ID3, IGFALS, IGLON5, IL26, IL27, ILDR1, INHBA, INO80B, IRGC, IRX5, IVL, JCHAIN, JUND, KCNC3, KCNH6, KCNJ13, KCNQ4, KCTD11, KIAA2012, KIF1C, KISS1R, KLC3, KLF1, KLHDC7B, KLK14, KLK3, KRT19, KRT24, KRT6A, KRT81, KRTAP1-3, KRTAP19-1, KRTAP4-1, KRTAP5-8, KRTAP5-9, LAT, LBX1, LCE1C, LCE1F, LCE2D, LGALS7, LGALS7B, LGR4, LHB, LINGO1, LOC102724197, LRIT1, LRRC19, LTB4R2, LYNX1, MAB21L2, MAFA, MAFB, MAFG, MAGED4B, MAGEE1, MAT1A, MDFI, MEIOB, MESP1, MEX3D, MFRP, MGAT2, MIF, MMP14, MMP19, MMP9, MPP2, MPPED1, MRPL34, MRPS24, MT1A, MT1H, MUC2, MUC3A, MUC4, MUC5AC, MUC6, MYOD1, NDST2, NHEJ1, NHLH2, NICOL1, NKD2, NKX2-1, NNAT, NOTUM, NOXO1, NPAS1, NPAS3, NPBWR1, NPW, OPN1LW, OR10H2, OR2H1, OR4D2, OR7G1, ORM1, OSCAR, OTOF, OTUD7A, PACSIN1, PALM3, PCSK1N, PDE4C, PDGFB, PDZD7, PERP, PHOX2A, PIWIL2, PKP3, PLAAT3, PLEKHF1, PLEKHN1, PM20D1, POU3F3, PPAN-P2RY11, PPDPF, PPM1J, PPP1R13L, PRB3, PRB4, PRM3, PRODH, PRSS36, PRSS56, PRSS8, PTGER1, PTK6, PTTG2, PVALB, RAB36, RASD1, RCOR2, RGPD4, RGPD6, RGS18, RHO, RIN1, RNF151, RPL10L, RPP21, RTN4RL2, S1PR2, SACK1E, SCAMP5, SCAND1, SCARF2, SCGN, SCTR, SERPINA10, SFTPA1, SHANK1, SHISA4, SIM1, SIX5, SLAMF9, SLC13A4, SLC16A8, SLC22A7, SLC30A3, SLC34A3, SLC35E4, SLC35G5, SLC4A1, SLC4A11, SLC4A5, SLC5A2, SLC6A19, SLURP1, SNURF, SOX1, SOX18, SOX8, SPACA1, SPATA31G1, SPATA46, SPDYE1, SPDYE4, SPEM2, SPINK7, SPSB3, SRPK3, ST6GALNAC2, SV2B, SYN1, SYNPO, SYT15, SYT2, TAF1L, TAS2R30, TBC1D3B, TCEAL2, TCEAL6, TDRD10, TERT, THBD, THEM5, THY1, TIGD5, TIPE3, TMEFF2, TMEM132C, TMEM139, TMEM158, TMEM174, TMEM179, TMEM184A, TMEM200C, TMEM201, TMEM240, TMEM255B, TMEM273, TMEM37, TNNI1, TNNI2, TNNT2, TNR, TNXB, TP53AIP1, TPH2, TRIM10, TRIM50, TSPAN10, TSPYL4, TUB, TUBB3, TUBB8, TWIST1, UCN2, VHLL, VWA5B2, WDR64, WFDC3, WNT10A, XKR3, ZC3H11A, ZDHHC22, ZFHX2, ZNF132, ZNF208, ZNF223, ZNF492, ZNF503, ZNF524, ZNF575, ZNF593, ZNF625, ZNF676, ZNF727, ZNF732, ZNF763, ZNF813

Column: mmc3.xlsx-Sheet1-Unnamed_3
Genes (240): ABCA13, ABCC5, ABHD13, ABO, ACBD5, ACP6, ACY3, ADAM10, ADAM9, ALG10, ARHGAP18, ARHGAP21, ARRDC4, ASXL2, ATP10D, AVP, B4GALT6, BBS10, BIRC5, BLZF1, BMPR2, BRCA2, BRIP1, BUB1, C1QTNF4, C4orf46, C9orf72, CALCRL, CASK, CASP8AP2, CCDC34, CCDC85B, CCNA2, CD68, CDH9, CEBPB, CENPK, CEP41, CEP43, CERKL, CHM, CHST13, CILK1, CITED4, CKLF, CKS2, CLEC12A, COBLL1, COMMD10, COMMD8, CREB3L2, CSTL1, CUL3, CWC27, CXCL8, DCP1B, DHCR7, DHFR, DLG1, DMXL2, DNMT3B, DPY19L4, DPYD, ECT2, ELANE, ERAP1, F13A1, FEM1B, FEM1C, FIG4, FRRS1, FRY, G0S2, GABPA, GALNT14, GDPD1, GEN1, GINS1, GMNN, GPR180, GPR65, GRPEL2, GTF2H4, HACD3, HELZ, HGF, HYCC1, IFI44L, IFNAR2, IKBKE, IL6ST, IL9R, IMPACT, INPP4B, INSR, INTS2, IPMK, ISCA2, ITGB3, JUND, KCNE3, KIAA0040, KICS2, KIF20B, KLHDC1, KRT10, LATS1, LEF1, LMAN1, LRIF1, LYRM7, LYST, MAFG, MASTL, MBD3, MBD5, MBTPS2, MCM10, MCPH1, MCU, METTL4, METTL8, MGAT2, MIF, MIPEP, MKI67, MME, MOCS3, MOSPD2, MPV17L, MRPL34, MRPL53, MRTFB, MS4A3, MSMO1, NAGA, NCAPD2, NEK1, NEK9, NHEJ1, NHLRC2, NUP107, OAS2, ODF2L, OR7G1, OTUD6A, OTUD6B, PDK2, PEPD, PEX3, PFKFB4, PHF12, PIGN, PLSCR1, POGLUT1, POLI, PPDPF, PRG2, PROK2, PTCD2, PTPN22, QTMAN, RAB11FIP1, RABGAP1, RB1, RBIS, RBL1, RFC3, RGS18, RNASE2, RNASE3, RNASE6, RNFT1, RPL39L, RRAGB, SAE1, SAMD9L, SASS6, SAXO6, SCAND1, SCRN3, SEMA3C, SEMA4D, SENP6, SERPINA1, SKA3, SLC10A7, SLC25A40, SLC29A1, SLC30A6, SLC39A10, SLC39A9, SLC66A3, SLC7A11, SLMAP, SMC4, SNAPC1, SOCS4, SPC25, SPIN4, SPON1, SPP1, ST7L, STAM, STAT1, STMP1, SVIP, TAP2, TASOR2, TBCK, TGFBR1, THAP5, TIMELESS, TM2D1, TMEM106B, TMEM106C, TMEM109, TMEM156, TMEM209, TMEM218, TMTC3, TMX3, TOGARAM1, TOP2A, TRIM59, TRMT61B, TTC5, UBASH3B, UBE2E2, UBE2T, UGDH, USP28, UVRAG, WDHD1, XRCC2, YIPF4, YTHDF3, ZNF404, ZNF420, ZNF90

Column: mmc3.xlsx-Sheet1-Unnamed_4
Genes (488): A1BG, A4GALT, AANAT, ABI3, ACTBL2, ACTC1, ACTRT3, ACY1, ADAD2, ADAMTS7, ADAMTSL5, ADGRD2, ADRA2C, AGAP1, AGRP, ALPL, ANGPTL2, ANKK1, ANKRD53, ANKRD65, ANP32D, APLP1, AQP2, ARHGEF15, ARHGEF18, ARL6IP4, ASB16, ATP10B, ATP1A4, ATP2B3, ATP6V1C2, BBS5, BEST3, BGN, BMP8B, BOLA2-SMG1P6, C1QL1, C1QL2, C1orf226, C20orf144, C20orf173, C2CD4A, C3AR1, CACNA1A, CACNA1B, CACNG7, CALML4, CAMK2N2, CAPNS2, CASKIN1, CASP5, CC2D2B, CCDC149, CCDC8, CCDC85B, CCIN, CCL24, CCNB3, CCR3, CD300C, CD300LG, CDC42EP1, CDC42EP2, CDC42EP5, CDH22, CDHR2, CDK3, CDR2L, CEBPB, CELA1, CELF5, CELSR2, CEND1, CFAP65, CHAC1, CHGA, CHRNA10, CHRNA2, CHRNA4, CHRND, CHRNE, CHST13, CIB3, CIDEC, CLDN18, COL11A2, COL4A1, COL4A2, COX6A2, CPA5, CPN2, CPNE6, CRCT1, CRLF1, CRYBA2, CSAG1, CTRB2, CTSL, CYP1A2, CYP2B6, CYP4F2, DBNDD2, DCAF4L2, DEFB1, DEFB126, DEXI, DHH, DIRAS1, DLGAP3, DNAH11, DNAH3, DNAH9, DNAJB8, DRD3, DRD4, DUSP26, DYNLT2, EGFL8, ELFN1, EN2, ENHO, EPB41L4A, EPHX3, EPOP, ERVW-1, ESRP2, EVX1, EXOC3L2, F7, FAM151A, FAM167B, FAM180A, FAM222A, FAM241B, FAM47C, FBXO17, FBXO24, FCGBP, FFAR1, FGF3, FIBCD1, FOXA3, FOXB1, FOXC2, FOXD3, FOXD4, FOXE3, FOXQ1, FOXS1, FSCN2, FTHL17, FTMT, FUT6, FZD9, GABRE, GAL3ST3, GALNT9, GALR3, GBP6, GCGR, GCM2, GCNA, GDF15, GFRA4, GGT6, GGTLC1, GH1, GJC2, GJD3, GLIS2, GNAZ, GNG13, GNRH2, GP9, GPD1, GPR150, GPR153, GPR156, GPR17, GPR32, GPT, GPX3, GRIN2D, GRM4, GSG1, GZMH, H2AC17, H2AC21, H2BC13, H2BC14, H2BC17, H2BC26, H3C13, H3C6, H4C13, HAMP, HAS3, HBA1, HBA2, HBG1, HBM, HBQ1, HCAR2, HCN2, HCN4, HCRT, HCRTR1, HDAC10, HLA-DOB, HMOX1, HNF1A, HR, HSPA12B, HYAL1, ID1, ID3, IGFALS, IGLON5, IL26, IL27, IL38, ILDR1, INHBA, INO80B, IPO4, IRGC, IRX5, IVL, JUND, KCNC3, KCNH6, KCNJ13, KCNQ4, KCNV2, KCTD11, KIAA2012, KIF1C, KISS1R, KLC3, KLF1, KLHDC7B, KLHL17, KLK14, KLK3, KRT14, KRT19, KRT24, KRT6A, KRT81, KRTAP1-3, KRTAP19-1, KRTAP4-1, KRTAP5-8, KRTAP5-9, KRTAP8-1, LAT, LAYN, LBX1, LCE1C, LCE1F, LCE2D, LGALS7, LGALS7B, LGR4, LHB, LINGO1, LOC102724197, LRG1, LRIT1, LRRC19, LTB4R2, LVRN, LYNX1, MAFA, MAFB, MAFG, MAGED4B, MAGEE1, MAT1A, MDFI, MEIOB, MESP1, MEX3D, MFRP, MIF, MMP14, MMP19, MMP9, MPP2, MPPED1, MRPL34, MRPS24, MT1A, MT1G, MT1H, MUC2, MUC3A, MUC4, MUC5AC, MUC6, MYOD1, NAA11, NDST2, NHLH2, NICOL1, NKD2, NKX2-5, NNAT, NOTUM, NOXO1, NPAS1, NPAS3, NPBWR1, NPW, NTN3, NYX, ODF4, OPN1LW, OR10H2, OR2H1, OR4D2, ORM1, ORM2, OSCAR, OTOF, OTUD7A, PALM3, PCDHB9, PCSK1N, PDE4C, PDE6C, PDGFB, PDZD7, PERP, PHOX2A, PHYHIP, PIWIL2, PKP3, PLAAT3, PLEKHF1, PLEKHN1, PLSCR3, PM20D1, POU3F3, POU5F1, PPAN-P2RY11, PPDPF, PPM1J, PPP1R13L, PRB3, PRB4, PRM3, PRODH, PRR18, PRSS36, PRSS56, PRSS8, PTCRA, PTGDS, PTGER1, PTK6, PTTG2, PVALB, RAB36, RASD1, RCOR2, RETN, RGPD6, RHO, RIN1, RNF151, RPL10L, RPP21, RTN4RL2, S100A1, S1PR2, SACK1E, SCAMP5, SCARF2, SCGN, SCTR, SDK1, SERPINA10, SEZ6, SFTPA1, SFTPB, SHANK1, SHISA4, SIM1, SIX5, SLAMF9, SLC16A8, SLC22A7, SLC30A3, SLC34A3, SLC35E4, SLC35G5, SLC4A11, SLC4A5, SLC5A2, SLC6A19, SLIT1, SLURP1, SOX1, SOX18, SOX8, SP140, SPACA1, SPATA31G1, SPATA46, SPDYE1, SPDYE4, SPEM2, SPINK7, SPMIP8, SPSB1, SPSB3, SRPK3, ST6GALNAC2, SV2B, SYN1, SYNPO, SYT15, SYT2, TAF1L, TBC1D3B, TCEAL2, TCEAL6, TDRD10, TERT, THEM5, THY1, TIGD5, TIPE3, TMEFF2, TMEM132C, TMEM139, TMEM158, TMEM174, TMEM179, TMEM184A, TMEM200C, TMEM201, TMEM229A, TMEM240, TMEM255B, TMEM37, TNNI1, TNNI2, TNNT2, TNR, TNXB, TP53AIP1, TPH2, TRIM10, TRIM50, TRIM72, TSPAN10, TUB, TUBB3, TUBB8, TWIST1, UCN2, USH1C, UTF1, VHLL, VWA5B2, WDR64, WFDC3, WNT10A, XKR3, YBX2, ZC3H11A, ZDHHC22, ZFHX2, ZNF132, ZNF208, ZNF223, ZNF492, ZNF503, ZNF524, ZNF575, ZNF593, ZNF625, ZNF676, ZNF727, ZNF732, ZNF813

Column: mmc3.xlsx-Sheet1-Unnamed_5
Genes (249): ABCA13, ABCC5, ABHD13, ABO, ACBD5, ACER3, ACP6, ADAM10, ADAM9, ALG10, ALS2, APOC1, ARHGAP18, ARHGAP21, ARL5B, ARRDC4, ATP10D, B4GALT6, BBS10, BLZF1, BMPR2, BRCA2, BTAF1, C4orf46, C9orf72, CALCRL, CASK, CASP8AP2, CCNA2, CD2AP, CDC50A, CDH9, CENPK, CEP41, CFH, CHM, CILK1, CKS2, CLEC12A, COBLL1, COMMD10, COX10, CSTL1, CTSO, CUL3, CXCL8, DLG1, DMXL1, DMXL2, DNAJA3, DPY19L4, DPYD, DYNLT5, F2RL1, FAM135A, FEM1B, FEM1C, FIG4, FRRS1, FRY, G0S2, G2E3, GCAT, GDAP2, GEN1, GFOD1, GK, GNAI1, GPD2, GPR180, GPR65, GRPEL2, HELZ, HPS3, HYCC1, IFI44L, IKBKE, IL6ST, INPP4B, INTS2, IPMK, ISCA2, ITGB3, KAT2B, KCNE3, KCTD18, KIAA0040, KICS2, KIF20B, KLHDC1, KLHL28, LANCL1, LATS1, LCLAT1, LEF1, LMAN1, LRIF1, LRRC28, LTN1, LYRM7, LYST, MAP4K3, MASTL, MBD5, MBTPS2, MCM10, MCPH1, MCU, MDN1, METTL4, MGAT4A, MIPEP, MKI67, MMRN1, MMUT, MOSPD2, MPV17L, MRTFB, MSMO1, MTHFD2L, MYSM1, MZT1, NAGA, NEK1, NEK9, NOL10, NUDT3, OAS2, OTUD6A, OTUD6B, PDE4B, PEX3, PGM2, PGM3, PGRMC1, PHF12, PHF14, PIGK, PIGN, PIGU, PIK3CG, PLCB4, PLSCR1, POGLUT1, POLI, POLK, PRKCQ, PROK2, PRPS2, PTCD2, PTPN22, PUS10, QTMAN, RAB11FIP1, RAB27B, RAB3GAP2, RAD50, RAP2A, RAPGEF2, RB1, RBIS, RBM7, RDX, RELCH, RFC3, RLIG1, RRAGB, RRP15, SAE1, SAMD9, SAMD9L, SAMSN1, SAXO6, SCAPER, SCOC, SCRN3, SEC24D, SEL1L, SEL1L3, SEMA3C, SENP6, SERAC1, SERPINA1, SETD7, SGTB, SKA3, SLC10A7, SLC30A6, SLC35A5, SLC39A10, SLC39A9, SLC66A3, SLC7A11, SLMAP, SMAD4, SMC4, SNAPC1, SNX16, SOCS4, SPC25, SPIN4, SPP1, SRFBP1, STAM, STMP1, STRADB, STXBP5, SVIP, TAP2, TASOR2, TBC1D4, TBCK, TET1, TGFBR1, THAP5, TM2D1, TMBIM4, TMEM106B, TMEM106C, TMEM156, TMEM209, TMEM65, TMEM71, TMTC3, TMX3, TOGARAM1, TOP2A, TRANK1, TRIM59, TRMT61B, TTC5, UBASH3B, UBE2E2, UBN2, UBR3, UCHL5, UGDH, UNK, USP28, UVRAG, VAMP4, VWA5A, YIPF4, YTHDF3, ZCRB1, ZNF280D, ZNF404, ZNF420, ZNF516

Column: mmc4.xlsx-UP-Unnamed_1
Genes (59): ACTRT3, ADAMTS7, AGAP1, C3AR1, CALML4, CASP5, CDC42EP2, CDR2L, CIB3, CLC, DEXI, EHD4, EPB41L4A, EPOP, EXOC3L2, FSCN2, FZD9, GABRE, GDF15, GPR153, GPT, GRIN2D, GSG1, GZMH, H2BC26, HBA1, ID1, IGLON5, KISS1R, KLHDC7B, KRT19, LGR4, LINGO1, LYNX1, MAFB, MEIOB, MESP1, MEX3D, MIF, MMP14, MMP19, MMP9, MT1G, NKD2, OTOF, OTUD7A, PKP3, PLVAP, POU5F1, PRSS8, RAB36, RASD1, RCOR2, RTN4RL2, SCAMP5, SIX5, SV2B, TERT, YBX2

Column: mmc4.xlsx-UP-Unnamed_2
Genes (79): ACTRT3, ADAMTS7, AGAP1, APOL4, CALML4, CASP5, CD300C, CDC42EP2, CIB3, CKLF, CLDN14, CNTNAP2, CTSL, CYP1A1, DNAH11, EPB41L4A, EPOP, ESRP2, EXOC3L2, FAM241B, FSCN2, FZD9, GABRE, GDF15, GGT6, GJC2, GPR153, GPT, GRIN2D, GSG1, GZMH, H2BC26, H3C6, ID1, ID3, IGLON5, INHBA, KIF1C, KISS1R, KLF1, KLHDC7B, KRT19, LAT, LGR4, LINGO1, LYNX1, MAFB, MAGEE1, MDFI, MEIOB, MESP1, MEX3D, MGAT2, MIF, MMP13, MMP14, MMP19, MMP9, NKD2, OTOF, OTUD7A, PACSIN1, PDZD7, PKP3, PLAAT3, PPM1J, PPP1R13L, PRSS36, PRSS8, RAB36, RASD1, RCOR2, RTN4RL2, SCAMP5, SIX5, SV2B, TERT, TMEM273, TNNI2

Column: mmc4.xlsx-UP-Unnamed_3
Genes (80): ACTRT3, ADAMTS7, AGAP1, C3AR1, CALML4, CASP5, CD300C, CDC42EP2, CDR2L, CELSR2, CIB3, CTSL, DEXI, DNAH11, EPB41L4A, EPOP, ESRP2, EXOC3L2, FAM241B, FSCN2, FZD9, GABRE, GDF15, GGT6, GJC2, GPR153, GPT, GRIN2D, GSG1, GZMH, H2BC26, H3C6, HBA1, HMOX1, ID1, ID3, IGLON5, INHBA, KIF1C, KISS1R, KLF1, KLHDC7B, KRT19, LAT, LGR4, LINGO1, LYNX1, MAFB, MAGEE1, MDFI, MEIOB, MESP1, MEX3D, MIF, MMP14, MMP19, MMP9, MT1G, NKD2, OTOF, OTUD7A, PDZD7, PKP3, PLAAT3, POU5F1, PPM1J, PPP1R13L, PRSS36, PRSS8, RAB36, RASD1, RCOR2, RTN4RL2, SCAMP5, SIX5, SPSB1, SV2B, TERT, TNNI2, YBX2

Column: mmc4.xlsx-DOWN-Unnamed_1
Genes (50): ABHD13, ABLIM2, ABO, ARL5B, ARRDC4, BTAF1, C9orf72, CALCRL, CASK, CDH9, CDKN1B, CFH, CLIC2, COBLL1, CTSO, CUL3, CXCL8, FEM1C, G0S2, GFOD1, GYPA, HELZ, IFI44L, IL6ST, INTS2, MAP4K3, MTHFD2L, NEK1, NR4A3, PANX1, PDE4B, PHF12, PIGU, PIK3CG, PLCB4, RAPGEF2, SCAPER, SEMA7A, SERPINA1, SETD7, SGIP1, SGTB, SLMAP, SMAD4, SNAPC1, SPIN4, UNK, UVRAG, VWA5A, YTHDF3

Column: mmc4.xlsx-DOWN-Unnamed_2
Genes (52): ABHD13, ABO, ACY3, ARRDC4, AVP, C9orf72, CALCRL, CASK, CD68, CDH9, CEBPB, CERKL, CITED4, COBLL1, CUL3, CXCL8, DNMT3B, ELANE, F13A1, FEM1C, G0S2, GABPA, GALNT14, GMNN, HELZ, IFI44L, IL6ST, INTS2, ITGB3, JUND, LYST, MAFG, MBD3, MME, MS4A3, NEK1, PHF12, RNASE2, RNASE3, RNASE6, SCAND1, SERPINA1, SLMAP, SNAPC1, SPIN4, SPON1, SPP1, TOP2A, UBE2T, UVRAG, WDHD1, YTHDF3

Column: mmc4.xlsx-DOWN-Unnamed_3
Genes (49): ABHD13, ABO, ARL5B, ARRDC4, BTAF1, C9orf72, CALCRL, CASK, CDH9, CFH, COBLL1, CTSO, CUL3, CXCL8, FEM1C, G0S2, GCAT, GFOD1, HELZ, IFI44L, IL6ST, INTS2, ITGB3, LYST, MAP4K3, MTHFD2L, NEK1, PDE4B, PHF12, PIGU, PIK3CG, PLCB4, PRC1, RAPGEF2, SCAPER, SEL1L3, SERPINA1, SETD7, SGTB, SLMAP, SMAD4, SNAPC1, SPIN4, SPP1, TOP2A, UNK, UVRAG, VWA5A, YTHDF3
